Gene lists read by software from the paper's tables and supplementary files (Rummagene). Names were converted to human gene symbols, whatever the organism studied; row order is not kept.

Genes (5): ABL1 CSF1R DDR1 NQO2 PDGFRB
Column: 1756-9966-28-134.nxml--Target_spectrum
Caption: trial confirmed activity of nilotinib in imatinib-resistant or imatinib-intolerant chronic myeloid leukemia [33] (Table **2**)  Targets for Imatinib, Dasatinib and NilotinibBCR-ABLPDGFRc-KITSrc family kinasesEphrin receptor kinasesNQO2DDR1CSF-1R

Paper: PMC2764641
